Paper: PMC6590703
Source: Rummagene, which extracts columns of genes from supplementary tables. Genes are given as human symbols even where the study used another organism, and not in the table's order.

Column: NIHMS1526293-supplement-Sup_Tables_1_-_7.xlsx-TableS4A_SCZGeneDiscoveries-Unnamed_1
Caption: samples. We further included 538 dorsolateral prefrontal cortex (DLPFC) samples from the CommonMind Consortium (**Supplementary Table 1a**)
Genes (256): C4B, SRPK2, WBP1L, TAP2, PSMA4, HLA-DQB2, CALN1, ZNF311, FAM216A, MED8, MARS2, LRTM2, HLA-F, TARS2, MUC21, CACNA1C, NOTCH4, DAXX, NAGA, PHF7, FLOT1, PHETA2, ZFYVE21, ALDOA, PCCB, WBP2NL, ITIH4, ABCB9, CDIPT, MRM2, RSRC2, ZKSCAN8, C2, COL17A1, IER3, APOM, H3C2, TSSK6, TMEM219, PPM1M, HLA-E, FURIN, MCHR1, PRSS16, PGBD1, ZNF184, TEF, IGSF9B, HMGN4, BTN3A2, MPHOSPH9, BTN2A2, RC3H1, MICB, H4C11, SATB2, CSNK2B, C4A, JKAMP, MDK, MVK, RFTN2, BTN3A3, NMB, VPS45, IMMP2L, GLYCTK, H4C12, TM6SF2, LRRC37A, CSTPP1, ZSCAN16, PTPRU, H2BC5, FES, NMRAL1, CNNM2, TRPV4, SELENOH, TRIM39, ARL3, BAG5, ZKSCAN3, KCNG2, SF3B1, NFKBIL1, CDK2, RNF39, DDAH2, PPP1R11, COA8, SAXO2, ZSCAN31, BAG6, TNF, CLCN3, H3C11, GNL3, GTF2H4, PBX4, GATAD2A, WHR1, TOM1L2, LST1, SFTA2, XPNPEP3, CNOT1, PRRC2A, NSD3, LPAR2, PSORS1C1, TYW5, DDHD2, NEU1, NAT8, XRCC3, SMDT1, CCHCR1, ADCY9, GIGYF1, GPN3, NDFIP2, MAPK8IP1, SH2B3, SETD6, CD2BP2, SKIC2, UBE3B, ZFP57, ZSCAN9, MRPS21, JRK, NEK4, HLA-DPA1, HLA-DMA, ARPC3, MARCKS, PPP1R13B, KCNA4, H2BC15, CDIP1, ABCF1, CNTN4, THOC7, MAPK3, INO80E, MED30, SEMA3G, ZSCAN2, TPRKB, TEK, ZNF391, KMT5A, RBFA, HLA-C, RANBP10, ATF4, CENPM, FOXN2, RPS17, CTSS, PITPNM2, CYP2D6, VPS29, GOLGA6L10, DOC2A, LY6G6D, H2BC12, NT5C2, SNX19, CDK2AP1, OGFOD2, EMB, ZNF823, ZMAT2, VSIG2, CHADL, FTCDNL1, DESI1, PAIP2, HLA-DQA1, VARS2, PCDHA2, CLIC1, MST1R, H2BC11, TRIM26, ARL14EP, BAK1, H4C8, H1-5, KLC1, MUSTN1, STAT6, DEPDC1B, NT5DC2, C12orf76, CILP2, STIMATE, PPP4C, HLA-DMB, RERE, KCNN3, ANKRD45, DHX16, ZBTB9, MLH1, ATF6B, CUEDC2, ATXN2, AS3MT, SREBF1, HAPLN4, ZNF165, SNAP91, H3C10, RNF5, TMED4, ARL6IP4, H2AC15, ZSCAN29, HLA-B, PSMB9, SDCCAG8, SLC33A2, CHRNA2, ALMS1, IP6K3, MAU2, BTN3A1, LRRC55, YPEL3, HLA-DPB1, PRR12, MSH5, PSCA, BCL11B, GMIP, ARTN, XRCC6, TRIM31, CYP21A2, NDUFAF3, TRIM38, MAPRE3, ZBTB22, POLR1H, PMM1, SLC9C2, ZSCAN23, BTNL2, TNXB, HSD17B8, HLA-A, HLA-DRB5, SLC45A1

Column: NIHMS1526293-supplement-Sup_Tables_1_-_7.xlsx-TableS4B_BDGeneDiscoveries-Supplementary_Table_4B_S-PrediXcan_gene_associations_for_BD
Caption: samples. We further included 538 dorsolateral prefrontal cortex (DLPFC) samples from the CommonMind Consortium (**Supplementary Table 1a**)
Genes (13): MLH1, KCNS1, KCNC2, DCLK3, LPAR2, YJEFN3, GNL3, XPNPEP3, LYG1, HAPLN4, ADD3, TSSK6, MCHR1

Column: NIHMS1526293-supplement-Sup_Tables_1_-_7.xlsx-TableS4C_ADHDGeneDiscoveries-Supplementary_Table_4C_S-PrediXcan_gene_associations_for_ADHD
Caption: samples. We further included 538 dorsolateral prefrontal cortex (DLPFC) samples from the CommonMind Consortium (**Supplementary Table 1a**)
Genes (10): ARTN, PIDD1, PNPLA2, RASSF1, HYI, MED8, P3H1, TIE1, DMAP1, ZNF691

Column: NIHMS1526293-supplement-Sup_Tables_1_-_7.xlsx-TableS4D_BroadDGeneDiscoveries-Unnamed_1
Caption: samples. We further included 538 dorsolateral prefrontal cortex (DLPFC) samples from the CommonMind Consortium (**Supplementary Table 1a**)
Genes (28): NEGR1, HLA-C, ZKSCAN3, H3C2, ZKSCAN7, SGIP1, H4C11, FKRP, PRSS16, H4C12, DENND1B, H2BC5, ZKSCAN8, GATC, ZBTB41, METTL9, H3C10, ZNF165, TMEM106B, H2BC11, H2AC15, DYNLT5, TRMT61A, B3GLCT, PGBD1, ZSCAN31, ZSCAN9, DLST
